Paper: PMC5807745
Gene lists read by software from the paper's tables and supplementary files (Rummagene). Names were converted to human gene symbols, whatever the organism studied; row order is not kept.

Column: 12974_2018_1063_MOESM1_ESM.docx-2-Symbol
Caption: initiation of anakinra treatment and compared to three healthy, age-matched controls using AmpliSeq Transcriptome [**1**]  Supplemental methods; Tables S1–S4. Supplemental methods on gene expression analysis; tables of mapped reads and coverage, genes with > 2-fold difference between pre-treatment sample and controls, and Rap1 pathway genes. (DOCX 51 kb)
Genes (385): ABLIM1, ACER3, ACP3, ACVR2A, ADCY3, ADGRE2, ADORA2A, ADRB2, AHNAK, AHR, AIM2, ALDH1A1, ALDH3B1, ALOX12, ANPEP, ANXA1, ANXA4, ANXA5, AP1S2, APBB1, APOBEC3A, AQP9, ARHGAP10, ARHGAP6, ARHGEF5, ARL5A, ARL8A, ARRDC4, AS3MT, ASXL1, ATP1B3, BCL11B, BCL6, BEND2, BLVRA, BPNT2, BRI3, C1orf21, CARD11, CAVIN2, CBFA2T2, CCDC134, CCDC144A, CCDC91, CCNYL1, CD101, CD1C, CD300E, CD300LF, CD302, CD74, CD86, CDA, CDC27, CDK10, CDKN1A, CDKN1C, CDYL2, CEACAM3, CENPV, CHAMP1, CIMAP1B, CKAP4, CKB, CLEC17A, CLEC4C, CLEC7A, CLINT1, CLMN, CLU, CMPK2, CMTM5, CORO1C, CPNE8, CPPED1, CRIP1, CSRNP1, CTTN, CUEDC1, CXCL16, CYBB, CYBRD1, CYP2S1, CYRIA, CYSLTR2, DAPK1, DHDDS, DMTN, DMXL2, DNAJB2, DNAJB7, DNM3, DOCK5, DUSP1, DUSP3, DUSP5, DYNLL2, EDAR, EEIG2, EFCAB13, EGR1, EIF2AK2, EIF5A, EMILIN2, ENTPD1, ENY2, EOMES, EPB41L3, ERBB2, F13A1, FABP5, FAM114A2, FAR1, FBXO44, FBXW4, FCER1G, FCER2, FCRL5, FCRL6, FFAR2, FGD6, FGGY, FGR, FLT4, FMN1, FSTL1, GAB2, GIMAP5, GIPC1, GLIPR2, GLT1D1, GNAZ, GNG11, GNLY, GP6, GP9, GPHRB, GPR132, GPR21, GRAP, GRAP2, GSK3A, GTF2IRD2B, GZMB, GZMH, H1-4, H2AC12, H2AC14, H2BC14, H4C12, HAUS6, HBA2, HBB, HDAC9, HDHD3, HERC5, HIP1R, HLA-C, HLA-DMA, HLA-DPA1, HMGA1, HMOX1, HOMER1, HSPBP1, IER5, IFI44, IFI44L, IFI6, IFIT1, IFIT2, IFT70A, IGHMBP2, IGSF6, IL15, IL4R, INPP5F, ISG15, ITGA2B, ITGB3, ITGB5, JCHAIN, JUP, KCTD3, KIFC3, KLF10, KLF11, KLF2, KLF4, KLRC3, KRT72, KRT73, LGALS1, LGALS2, LGALS9, LGALSL, LILRA3, LILRA5, LILRB2, LPCAT2, LRMDA, LRRC25, LRRFIP1, LRRK2, LTB, LTK, LY6G6F, LY9, LYN, LYZ, MAN1B1, MAN2C1, MAPK13, MCF2L, MCM9, MCOLN2, MDGA1, ME2, MED9, MEGF9, METTL8, MFAP3L, MGLL, MNDA, MPL, MRPS21, MRPS26, MS4A14, MS4A7, MT2A, MTX2, MX1, MX2, MYADM, MYL9, NAAA, NAMPT, NANOG, NANOS1, NAP1L5, NEXN, NFKBIA, NFRKB, NLK, NPM3, NRGN, NRIP1, OAS3, OBSCN, OGFRL1, OR52K2, OSTF1, PAIP2B, PAK1, PBX1, PCSK6, PDCD6IP, PDE5A, PDGFA, PDK4, PDZK1IP1, PELI1, PER1, PF4, PILRA, PITPNM2, PLA2G7, PLAGL1, PLD4, PLEK, PMAIP1, PPBP, PPP2R5C, PRKAR2B, PRKRA, PROS1, PRXL2C, PTGS1, PTK2, QKI, QPCT, RAB43, RAD23B, RANBP17, RASGRF2, RBPJ, RCBTB1, RELT, REXO4, RORC, RPS26, RSAD2, RUFY1, RUSC1, S100A11, S100A8, SAMD9L, SAP30, SCARB2, SCP2, SDK2, SECTM1, SELP, SERPINH1, SF3B4, SH3BGRL2, SHTN1, SIGLEC10, SIGLEC14, SIT1, SLA2, SLC11A2, SLC24A4, SLC29A1, SLC2A11, SLC35E2B, SLC46A2, SLC60A2, SLCO3A1, SMAD1, SMOX, SMPD1, SMS, SNPH, SNX10, SNX19, SPARC, SRP72, STEAP4, STK17A, STK32C, STMN3, SYNJ2, TAF4B, TAS2R41, TBC1D8, TBX21, TCEA3, TCF4, TCF7L2, TGFBR3, THBS1, TLR1, TMEM170B, TMEM176B, TMEM40, TNFAIP2, TNFSF13B, TPM1, TRAPPC3L, TRAPPC5, TREM1, TREML2, TRIM58, TSEN2, TSLIG2, TSLIG3B, TUBA4A, TUBA8, TUBB1, TYMP, TYROBP, UBE2D2, UBE3A, UBLCP1, UPK3B, URI1, USP48, USP53, VAMP2, VCL, VIM, VNN1, VPS29, WARS1, XAF1, ZBTB16, ZBTB45, ZFHX3, ZFP36, ZGRF1, ZNF385A, ZNF569, ZNF683, ZNF93, ZPR1

Column: 12974_2018_1063_MOESM1_ESM.docx-3-Symbol
Genes (8): ADCY3, ADORA2A, FLT4, ITGA2B, ITGB3, MAPK13, PDGFA, THBS1
